Paper: PMC9577957
Source: Rummagene, which extracts columns of genes from supplementary tables. Genes are given as human symbols even where the study used another organism, and not in the table's order.

Column: ACEL-21-e13696-s001.xlsx-Table_1-Unnamed_4; ACEL-21-e13696.nxml--Gene
Caption: the participants ranged from 60 to 95, with an average age of 74 (Table **S1**)  Table S1  Click here for additional data file
Genes (12): CFDP1, GNAS, LTBP1, LTBP4, MAN2A1, PLXND1, PRKAR1B, PSAT1, SFRP5, SLC30A7, SPTBN1, SRSF3

Column: ACEL-21-e13696-s001.xlsx-STable_8-Unnamed_3
Caption: the participants ranged from 60 to 95, with an average age of 74 (Table **S1**)  Table S1  Click here for additional data file
Genes (13): CFDP1, GNAS, LTBP1, MAN2A1, PLXND1, PRKAR1B, RCSD1, RPA1, SEC14L1, SLC30A7, SLC4A2, SRSF3, WWOX
